Paper: PMC6549659
Gene lists read by software from the paper's tables and supplementary files (Rummagene). Names were converted to human gene symbols, whatever the organism studied; row order is not kept.

Column: copd-14-1139.nxml--Gene
Genes (58): MMP1 CDC123 KIF25 GSTCD CYP2A6 ZKSCAN3 SERPINA1 NKX2-1 HYKK MMP14 MMP21 BSG TNS1 PDZD2 CYP1A1 HDAC4 TIMP1 EPHX1 KCNJ2 HHIP TIMP3 MMP9 PTCH1 MMP12 TNF AGER KCNE2 GSTT1 SERPINE2 HAL BMP6 LRP1 SOX5 MECOM ADAM33 TGFB2 EFEMP1 SPATA9 MMP2 ARMC2 MFAP2 RARB HTR2A ADGRG6 MMP15 KIF4B ZSWIM7 CELSR1 PRDM11 FAM13A ADRB2 NCR3 CCDC38 CFDP1 WWOX MMP7 TIMP2 MMP3
